Paper: PMC11225145
Source: Rummagene, which extracts columns of genes from supplementary tables. Genes are given as human symbols even where the study used another organism, and not in the table's order.

Column: 12967_2024_5371_MOESM1_ESM.pdf-1-Gene_name_symbol
Genes (16): ACSS1, ACY3, ATP6V1C2, CAD, GLS, GLUD1, HK2, IDH3A, SDHA, SLC16A1, SLC16A6, SLC1A5, SLC2A1, SLC2A5, SLC38A5, TCIRG1
